Paper: PMC3520052
Source: Rummagene, which extracts columns of genes from supplementary tables. Genes are given as human symbols even where the study used another organism, and not in the table's order.

Column: CIR-8-254.nxml--Type_of_PRR; CIR-8-254.pdf-2-Type_of_PRR
Caption: **2**  Distribution of Various TLRs on Different Immune CellsTLR1TLR2TLR3TLR4TLR5TLR6TLR7TKR8TLR9TLR10
Genes (9): TLR1, TLR10, TLR2, TLR3, TLR4, TLR5, TLR6, TLR7, TLR9
